Paper: PMC2712749
Source: Rummagene, which extracts columns of genes from supplementary tables. Genes are given as human symbols even where the study used another organism, and not in the table's order.

Column: 1753-6561-3-S4-S6-S1.xls-MM8_MA8-Gene_Annotation
Caption: gene IDs (Unigene, HGNC) and mapped with human, mouse and rat homolog. Additional file **1**  Additional file 1Working files. Gene annotation, fold-change, and the identifier of the original data are shown  Click here for file
Genes (44): AMD1, ARHGAP5, ATAD1, ATF4, ATP13A3, BAZ1B, CNOT9, CSRNP1, DMXL2, DST, DYNLT2, FRMD4B, FUCA2, GNPDA1, KLHL17, L3MBTL1, LPGAT1, LPIN2, LPP, LRRC1, LSM7, MRPS17, MYRF, NEDD9, NPRL3, NSA2, NSD1, OC90, PARP6, PCNX4, PELI1, PFN2, PKN2, RBM26, SAR1B, SLC30A6, SLC45A4, SPTBN5, ST3GAL4, STOML2, TGM6, TPI1, TRPV4, UBE2E3

Column: 1753-6561-3-S4-S6-S1.xls-MM8_MA24-Gene_annotation
Genes (378): ABHD6, ABL2, ACACB, ADAMTS7, ADGRB3, ADNP2, ADRB1, ADRB2, ADSL, AIF1L, AK8, AKTIP, ALKBH8, AMD1, ANKFY1, ANKRA2, ANKRD10, ANKRD11, ANTXR1, AP3B2, APOA5, ARFGAP3, ARPC3, ARRDC2, ASB3, ATF4, ATG9A, ATP5ME, AVPR1A, BARX2, BAZ1B, BLTP1, BMP15, BRCA2, C1QTNF6, C6orf89, CACNA1C, CALD1, CBX3, CCBE1, CCDC71, CD9, CD99, CDC123, CDC20B, CDC42BPB, CDC42SE2, CERCAM, CFAP91, CFLAR, CHRNA4, CHRNG, CNGA4, CNGB1, CNOT9, CNR2, CNTF, COL15A1, COL18A1, COL1A2, COL5A2, CORO2A, COX15, CPEB1, CREB3L3, CREB5, CSRNP1, CUX1, CYB5R2, DAB1, DCP2, DCTN6, DCUN1D5, DDRGK1, DDX18, DDX54, DGKG, DLD, DLL4, DOCK11, DPH1, DPT, DTX4, DUSP1, DUSP12, DUT, ECE2, EFNB1, EFR3B, EFTUD2, EIF1, EMC8, EOGT, EP400, EPHA6, EXOC1, FAM124B, FAM204A, FAM222A, FANCL, FAT4, FBXW11, FCHO2, FGB, FGF23, FMN2, FMOD, FMR1, FNBP1L, FNDC3A, FRMD4B, FUCA2, GALNT17, GATA6, GBA2, GDI2, GHITM, GLUL, GMPPB, GNPDA1, GOLGB1, GPR34, GRIN3A, GRM8, HAPLN2, HDAC4, HECTD2, HEMGN, HIP1R, HMGN5, HOGA1, HPS1, HSPB2, HTR1A, IFRD1, IGBP1, INIP, IP6K2, IRF2BPL, IRF4, IRF5, KATNB1, KCNH4, KCNQ4, KDELR3, KDM4A, KIF3A, KLB, KLF10, KLHDC8B, KLHL17, KY, LAMP1, LANCL1, LDB1, LGI1, LIMD2, LPCAT1, LPGAT1, LPIN2, LPP, LRIG1, LRRC1, LRRC8A, LRRTM4, MACROH2A2, MAEL, MAFB, MAP2K3, MAP2K5, MAP3K4, MAP9, MAPK10, MCOLN1, MDM2, MDN1, MED13, MEP1B, METAP1, MICALL1, MID2, MIS18A, MLH3, MMP15, MMP2, MND1, MOCS2, MRPL18, MRPL46, MRPL53, MSH6, MT-ATP6, MT-ND1, MTFMT, MTSS1, MVP, MYL1, MYO7B, MYRF, NAV1, NCKAP1, NDUFA1, NDUFAF1, NDUFAF7, NEDD9, NEUROG1, NFIB, NFKB1, NHSL1, NID1, NID2, NOC4L, NOCT, NOG, NPRL3, NPY2R, NSD1, NSDHL, NSF, NSUN6, NTAN1, OC90, OCRL, OGG1, OSTF1, P2RX2, PAK2, PALM, PARD6B, PARP6, PAX5, PAXIP1, PCIF1, PCNX4, PCYOX1, PDZK1IP1, PELI1, PEX1, PFKFB3, PGGT1B, PHKA1, PIGX, PIK3R1, PKN2, PLB1, PLCH2, PLEKHA3, PLXNA1, POR, PPAT, PPIC, PPIG, PPP1R12A, PRDM2, PSMA2, PSMG3, PTK7, PTPMT1, PTPN9, PWP1, RAB38, RABL3, RAI1, RASGRP3, RBM26, RBSN, RCL1, RESF1, RFX2, RGP1, RGS18, RHOA, RHOB, RHOJ, RILPL2, RIN2, RNF11, RNF169, RNF220, ROMO1, RPL22, RPS6KA3, RUBCN, RWDD4, S100A11, SCARA5, SCML2, SCNN1G, SDC2, SDHAF3, SEMA6D, SERAC1, SEZ6L, SFMBT1, SFPQ, SGK2, SHMT1, SIPA1L1, SIVA1, SLAIN2, SLC12A4, SLC16A1, SLC16A10, SLC30A6, SLC45A4, SLC4A10, SLC6A12, SLC9A5, SMAD5, SMC3, SMIM14, SNED1, SORBS2, SORCS3, SOSTDC1, SOX2, SOX9, SPON2, SPRY4, SPTBN5, SRD5A3, SREBF2, SRPRA, SRSF11, SRSF4, ST3GAL4, ST8SIA2, STAC, STAM2, STAR, STN1, STOML2, SUV39H2, SZT2, TAF12, TBC1D24, TEK, TFAP2A, TFCP2, TGM6, TIMM8A, TIPE3, TM6SF1, TMBIM1, TMC6, TMCO6, TMEM183A, TMEM222, TMEM260, TMTC1, TNIP1, TP53I11, TPI1, TRIM8, TRPM5, TRPV4, TUT4, UBE2E1, UBE2E3, UBE2O, URI1, USF1, USP48, UTS2R, VMA12, VMP1, VPS37C, VRK2, WBP4, WDR77, WDR83OS, WNT6, YWHAH, ZNF346, ZNF366, ZNF385D, ZYX, ZZEF1

Column: 1753-6561-3-S4-S6-S1.xls-MM8_PM8-Gene_annotation
Genes (1029): AAK1, ABHD11, ABL2, ACER1, ACOT8, ADAMTS7, ADGRB3, ADGRG3, ADGRG7, ADGRV1, ADK, ADRB2, AFF1, AFF4, AFTPH, AGBL2, AGT, AHCYL1, AIF1L, AIFM3, AIG1, AIMP2, AIP, AKTIP, ALDH5A1, ALG5, AMBRA1, AMD1, AMIGO2, AMOT, ANAPC2, ANAPC5, ANAPC7, ANGEL2, ANGPTL4, ANKH, ANKRA2, ANKRD1, ANKRD42, ANO10, ANXA1, ANXA5, AP1B1, AP1M1, AP4S1, APBA3, APLF, APOA5, APOB, APP, APPBP2, APTX, ARB2A, ARFGEF1, ARHGAP15, ARHGAP18, ARHGEF10L, ARHGEF11, ARL6IP1, ARL8A, ARNT, ARRDC1, ARSB, ASAH1, ASB6, ASF1A, ASMTL, ASPN, ATF2, ATF4, ATG3, ATG4C, ATIC, ATP13A3, ATP1B3, ATP23, ATP5PD, ATP6AP2, ATP6V1B2, AVL9, AVPR1A, B4GALNT4, B4GALT4, BAG4, BAIAP2L2, BBLN, BCAP29, BCAS2, BCL10, BCL2L14, BCL9L, BFAR, BID, BIVM, BKGD, BLTP1, BMP15, BMP4, BMPR1A, BPNT1, BPNT2, BRI3BP, BRIX1, BRWD3, BTBD2, BTRC, BUD31, C11orf58, C18orf32, C19orf12, C1QC, C1orf174, C3AR1, C3orf18, C5orf15, C5orf22, C6orf120, C9orf78, CACNA1C, CACNB4, CACUL1, CALD1, CAPN15, CASP10, CASP3, CASP8AP2, CASP9, CAST, CAVIN2, CBR4, CBX3, CC2D2A, CCDC149, CCDC27, CCDC28A, CCDC80, CCDC89, CCL1, CCL20, CCNB2, CCND1, CCND3, CCNI, CCSAP, CCT2, CD2AP, CD3E, CD47, CD7, CDC123, CDC42EP3, CDC50A, CDC73, CDCA4, CDCA7L, CDIP1, CDK10, CDT1, CDX1, CENPP, CEP20, CEP89, CETP, CFAP20DC, CFAP263, CFAP36, CGN, CGNL1, CHAF1B, CHAMP1, CHCHD3, CHCHD4, CHEK2, CHGA, CHMP2B, CHMP6, CHRNG, CHTOP, CKB, CLASP1, CLN5, CLNS1A, CLU, CMC1, CMPK2, CNGA4, CNOT2, CNTF, CNTNAP1, COA7, COG8, COL1A2, COL5A2, COL6A2, COMMD7, COPB1, COPB2, COPE, COQ3, COQ5, COX19, COX20, COX6A1, COX7A2, CPLX4, CPT2, CRELD2, CREM, CRNKL1, CRTC1, CRYZL1, CSF3R, CSGALNACT2, CSRNP1, CTDSPL2, CTNND1, CTSC, CTSS, CTXN3, CUEDC2, CUL2, CUL4B, CXADR, CYB5R2, CYP27A1, CYRIA, CYTIP, CZIB, DCAF12, DCAF13, DCK, DCLK2, DCPH1, DCUN1D5, DDX10, DDX41, DEAF1, DEGS1, DENND2B, DENND4A, DESI1, DGKG, DGKZ, DIABLO, DIS3L, DMAC2L, DNAAF2, DNAJA1, DNAJB14, DNAJB9, DNAJC8, DNASE2B, DOCK1, DOK4, DOT1L, DPM1, DST, DUS1L, DUSP10, DUSP16, DYM, DYRK1A, E2F1, EAPP, EBNA1BP2, EDA, EEF1A2, EEF1E1, EFCAB7, EFR3A, EFR3B, EHF, EIF3B, EIF4E, EIF4G1, EIF6, ELAVL1, ELF3, ELMO3, ELP1, EMC8, EN1, ENPP4, ENPP7, ENTPD2, EP400, EPB41L5, ERAP1, ERC1, ERC2, ERCC5, ERGIC1, ERICH1, ESAM, ETFDH, EXOC1, EXOC3L4, EXOC5, EYA3, EZH2, FADS6, FAM124B, FAM171B, FAM199X, FAM204A, FAM222A, FAM241A, FAM53A, FANCE, FAS, FBXL3, FBXO21, FBXO22, FBXO31, FBXO48, FBXW4, FCHO2, FERMT1, FEZ1, FGL2, FHIP1B, FLII, FLVCR2, FMN2, FMOD, FOXK1, FOXN2, FOXN3, FOXO4, FOXRED1, FRMD6, FRRS1L, FUBP1, FUCA1, FUT4, FXN, FXR1, FYN, G3BP1, GABBR2, GALNT17, GALNT18, GALR2, GATAD1, GCLM, GDAP2, GFAP, GFM1, GGPS1, GID8, GINM1, GJB1, GLI1, GLRX3, GLRX5, GLT1D1, GLYCTK, GMPPB, GNE, GNL2, GNPDA1, GNS, GOLIM4, GOSR1, GPATCH8, GPBP1, GPBP1L1, GPD2, GPN3, GPR180, GPR34, GPR37L1, GPR65, GPRC5C, GPS1, GPSM2, GRB10, GRB2, GRIK3, GRM2, GRPEL1, GSE1, GSTK1, GTF2A1, GTF2B, GULP1, GXYLT1, GZMA, HACE1, HCCS, HDAC2, HDAC8, HEATR3, HECTD2, HEXB, HEY2, HIP1R, HLCS, HLF, HMGB2, HMGCL, HMGCS2, HNRNPLL, HP1BP3, HPS1, HPS5, HSPA4L, HSPB2, HTATSF1, HYOU1, HYPK, IAPP, IDH3A, IFI35, IFITM5, IFNAR2, IFT140, IFT52, IGDCC3, IL13RA1, IL17B, IL1RAP, IL1RAPL1, IL2RG, IL33R, IL4R, IL6ST, IL7R, ING1, INIP, INPP5B, IRF1, IRF4, IRF7, ITFG1, ITFG2, ITGA8, IVD, JARID2, JPH1, JSRP1, KANSL1, KCNA2, KCNB1, KCND3, KCNH4, KCNK17, KCNK2, KCTD12, KCTD20, KDELR3, KDF1, KIAA1958, KIN, KLB, KLHL11, KLHL17, KMT5B, KREMEN1, KY, L3MBTL1, LAMB3, LAMC2, LAPTM5, LCA5, LCP1, LDB1, LEMD2, LEPROT, LGI1, LHFPL5, LHFPL6, LIMD2, LMNB1, LNPK, LPCAT1, LRP5, LRP6, LRRC18, LRRC73, LRRFIP2, LRRK1, LRSAM1, LSM8, LSP1, LSS, LURAP1, LYN, MACO1, MAGI3, MAN2A1, MAN2B2, MAP4K4, MAP9, MARCHF5, MARCKSL1, MBTPS1, MCFD2, MCM5, MCOLN1, MDFI, MDGA1, MDN1, MED13, MED14, MED30, MEP1A, MEP1B, MESD, MGAT4A, MIER2, MINDY2, MLN, MLST8, MLXIPL, MMADHC, MMD, MMP15, MND1, MORC3, MORN4, MORN5, MOV10, MPC2, MPHOSPH6, MPI, MRPL1, MRPL2, MRPL21, MRPL23, MRPL46, MRPL50, MRPL53, MRPS16, MRPS27, MRPS6, MRPS9, MRRF, MST1R, MT-ATP6, MT-CO1, MTCL2, MTF2, MTFR1, MTMR8, MTO1, MTPAP, MTX2, MYBBP1A, MYBPC1, MYLIP, MYO7B, MYO9B, MYOD1, MYRF, N4BP1, N4BP2L2, NAA50, NAALAD2, NAGPA, NAIF1, NANS, NARS1, NAV1, NBL1, NCAPD2, NCEH1, NCF4, NCOR1, NDFIP2, NECAP2, NEDD9, NELFB, NEMP1, NEUROG1, NFE2L1, NFIB, NFRKB, NID2, NKAIN1, NLRX1, NMB, NME4, NMUR1, NOAZFP, NOB1, NOL10, NOL7, NOM1, NOP14, NOPCHAP1, NPM3, NPRL3, NQO1, NR0B2, NRBP2, NRP1, NSMAF, NSMCE4A, NSMF, NSUN6, NT5C3B, NT5DC1, NUB1, NUCB2, NUDT1, NUDT14, NUDT6, NUP107, NUP37, NUP93, OAZ2, OCRL, OGDH, OGG1, OLA1, ORMDL2, OSBP2, OSBPL2, OSR2, OXSR1, P2RY4, P4HA1, PACSIN1, PACSIN3, PAFAH1B2, PARN, PARP6, PARVG, PAXIP1, PCDH18, PCID2, PCMTD1, PCNA, PDC, PDCD4, PDE4B, PDIA4, PDIA6, PDLIM5, PDPN, PDZD11, PEX6, PGAP3, PGGT1B, PHAX, PHC3, PHF11, PHF13, PHKA1, PHTF1, PHTF2, PIGF, PIGS, PIGU, PIGX, PIK3CA, PIK3IP1, PIK3R1, PITPNB, PITX1, PITX2, PKP4, PLA2G12B, PLA2G4A, PLA2G6, PLA2G7, PLAGL1, PLB1, PLEKHA3, PLEKHA5, PLEKHA6, PLOD2, PM20D1, PMP22, PMPCB, PNKD, POC5, POLH, POLR1E, POP5, PPAT, PPIB, PPIC, PPM1D, PPP1R21, PPP1R7, PPP2R3A, PPP2R3B, PPP2R5C, PPP4R3B, PPT1, PRC1, PRDM2, PREP, PRKAB2, PRKAR1A, PRKCB, PROCR, PROS1, PSMA2, PSMA5, PSMB1, PSMB3, PSMC3, PSMC5, PSMD2, PSMD5, PSMF1, PSTPIP1, PTCD3, PTEN, PTK7, PTPN1, PTPN7, PTPRC, QNG1, QPCTL, RAB21, RAB27A, RAB30, RAB5C, RABEPK, RABL6, RAD51, RAP1GDS1, RARS1, RASAL2, RASSF3, RASSF6, RASSF9, RBFOX2, RBL1, RBM19, RBM26, RCAN3, RCN2, RDH10, REG4, RETREG3, RETSAT, REXO2, RFC4, RFX2, RGS1, RGS18, RGS20, RHBDD1, RHBDF2, RHOBTB2, RHOU, RILPL2, RIMS1, RLIM, RMDN1, RNASEH2B, RNF103, RNF11, RNF121, RNF19B, RNF217, RNF34, RNMT, RNPEP, RPF1, RPL22L1, RPL23, RPL30, RPL5, RPS15A, RPS19BP1, RPS21, RPS6KB1, RRAGC, RRM2, RSPO2, RSRC2, RSU1, RTCB, RTF2, RUSC1, RWDD2A, RYK, S100A11, S100B, SAMD8, SAR1A, SARAF, SAYSD1, SBNO1, SCARB2, SCGN, SCN8A, SDSL, SEC22A, SEC23A, SEC31A, SEMA4D, SEMA6D, SERINC1, SERINC3, SERPINE2, SERPINH1, SF3A3, SF3B4, SFMBT1, SFRP4, SFXN3, SGSM3, SH2B3, SH3GL1, SH3KBP1, SHISA5, SIMC1, SKIC8, SLA, SLAIN2, SLBP, SLC12A7, SLC20A1, SLC23A1, SLC25A1, SLC25A13, SLC25A39, SLC2A9, SLC30A5, SLC35A1, SLC35F6, SLC36A1, SLC38A7, SLC40A1, SLC41A2, SLC67A1, SLC6A4, SLC6A9, SLC8B1, SLC9A1, SLC9A5, SLCO2A1, SLCO3A1, SMARCA5, SMARCD2, SMARCE1, SNAPC1, SNRNP48, SNU13, SNX1, SNX3, SNX4, SOD2, SORBS2, SORCS3, SOS2, SOX9, SPAG17, SPATA1, SPATS2, SPC25, SPG21, SPI1, SPO11, SPRY4, SPRYD7, SQOR, SRP14, SRPRA, SSU72, ST6GAL1, ST6GALNAC2, ST7L, STAP1, STAT1, STK10, STK16, STMN1, STX8, SUCLG1, SUGP1, SYCP3, SYT9, SZT2, TAF12, TAGAP, TAPT1, TARDBP, TARS1, TARS3, TASP1, TBC1D10A, TBC1D20, TBCE, TCTN2, TDG, TEAD1, TEAD4, TEK, TEKT2, TERF2IP, TES, TFAM, TFAP2A, TFPI, TGFB2, TGM6, THBS2, THYN1, TIAL1, TIMM44, TIPE1, TJAP1, TJP3, TLCD1, TLK1, TLN1, TMBIM4, TMCO6, TMED2, TMEM129, TMEM132E, TMEM164, TMEM184A, TMEM184C, TMEM208, TMEM222, TMEM259, TMEM35A, TMEM63A, TMEM70, TMEM87A, TMPO, TMPRSS6, TMTC1, TNC, TNIP1, TOMM34, TOMM40L, TPRN, TRA2B, TRADD, TRAF3, TRAF5, TRIM59, TRMT1L, TRPM2, TRPV2, TRPV4, TSNAX, TSPAN8, TSPEAR, TSPO, TTBK1, TTC13, TTC32, TTK, TTLL12, TUFT1, TXN2, TXNL1, TXNRD3, UAP1, UBA2, UBA7, UBAP2L, UBE2E1, UBE2F, UBE2K, UBE2O, UBE2R2, UBE3A, UBE3B, UCKL1, UFM1, UGP2, UMPS, UQCC1, USB1, USF1, USF3, USP20, USP3, USP7, UTP23, UVSSA, VAMP7, VASH1, VAV3, VDR, VGLL4, VPS16, VPS26A, VPS26C, VPS37C, VPS50, VPS53, VTA1, WAPL, WDR77, WDR91, WNT2B, XPNPEP3, XPO6, XPOT, XRCC5, YARS2, YES1, YIPF1, YIPF3, YPEL4, YWHAB, ZBTB17, ZC3H13, ZC3H14, ZC3H18, ZCCHC8, ZDHHC21, ZDHHC5, ZEB2, ZFAND5, ZFPM1, ZFYVE1, ZMIZ1, ZNF346, ZNF365, ZNF592, ZNF608, ZP4, ZRANB1, ZSWIM5, ZYX
